Paper: PMC5559203
Gene lists read by software from the paper's tables and supplementary files (Rummagene). Names were converted to human gene symbols, whatever the organism studied; row order is not kept.

Column: v1.xml-Table_4-Unnamed_0
Genes (6): CD19, CD40LG, IL10, IL2, IL4, IL5
